Paper: PMC10652867
Gene lists read by software from the paper's tables and supplementary files (Rummagene). Names were converted to human gene symbols, whatever the organism studied; row order is not kept.

Column: NIHMS1928228-supplement-3.xlsx-Data_S2_Related_to_Figure_6-Gene_ID
Caption: MEF2A KD was diminished in DDX41 KO cells relative to WT counterparts (Figure 6D; **Data S2**)
Genes (710): RHPN2, SNRNP27, ABHD18, ARL6IP1, PYCARD, GJA1, PPARA, SCN1B, ZNF579, TAF9, DACT3, IRF6, ANKRD9, RNF19B, KCTD5, SNAI1, PARP12, FUBP3, ADGRG6, HLA-B, PELI2, MAB21L1, ABCB10, MTCL3, INTS6L, SPHK1, PLEKHF1, PAQR5, YPEL3, TLR3, C16orf90, FOXF1, TMEM41B, F11R, PSAT1, MPHOSPH6, MAGEE1, GPER1, C3orf80, NOX1, ASB16, TNFSF13B, NRG1, PVALEF, CFB, SECTM1, MORF4L1, MMD, CNIH2, SLC8A2, CHRNA6, SLC25A28, SP110, GASK1B, LAMP3, DHX58, CCDC183, MYO15B, TMEM171, RDH5, TRIM36, DBT, KLHL35, RGS7, EXOC3L1, CLSTN1, PLEKHN1, TTC38, DOCK10, ENDOG, RASSF9, C10orf67, TNFRSF14, CHIC1, PMEL, LAP3, IFI44, TRANK1, TRIL, GPR85, CCDC89, S1PR1, PRKD2, HTATIP2, APOL6, KATNAL1, CDC37L1, IRF2, ENOPH1, PROC, FBXL3, GIMAP2, FNDC3A, UBA7, STOX1, USP18, ADAMTS10, TIMP4, TTC39B, DTX3L, SAP25, OPLAH, RASL10B, FAM89B, CDC50A, RAB11FIP4, TRIM56, PTPRU, NECAB1, OASL, B3GNT7, HLA-E, CALHM5, CH25H, APOL2, INHBE, CNIH3, IFNB1, IFITM3, CPA3, GOLT1B, FAXC, UCP2, JCHAIN, DGLUCY, RET, SP5, PSMB8, SCO2, GAS1, SLC7A8, MATCAP2, UNC93B1, SLC44A1, SMARCD3, CBX1, BDKRB2, SYTL5, RTP4, PDGFB, APOBEC3F, PTK6, CXCL1, CRYBG2, APOL1, IL12A, NR2F6, ZMAT3, MYPN, PLEKHA4, RAB40A, GNB3, LY6E, ZMYND15, CARD10, IRF7, ZBP1, SGPP1, CACNG8, TSPAN33, OR52E6, IL15RA, HSH2D, PTPRR, KIAA1755, TRIM25, NOSTRIN, PDF, NAMPT, GPR137B, H2AC4, AGRN, CUBN, NMI, TAP2, PINX1, LBR, SLC26A2, PLAAT4, KLF9, DNAH5, FLRT2, FBXO6, SLC12A6, DEPDC1B, NIPAL1, RBL1, SEMA4A, C21orf91, CAMKK2, GCH1, IRAK1, LRTM3, PIK3CG, HIPK1, TNFSF10, CXCL10, IL23A, ST6GALNAC2, SCARF1, HEBP2, ANKRD1, ISG15, TMEM229B, NUCKS1, EZR, SOX18, C11orf87, BLZF1, SPOPL, EPHB3, CXCL16, PKDCC, TLX2, LGALS3BP, CXCL8, ZCWPW2, NEK7, ISCA2, C1S, PIGW, ABHD2, TRIM14, KRT10, NOL4L, PTX3, WARS1, PDZK1, DDT, CHAC1, CMTM6, HKDC1, CARD6, EPSTI1, DAW1, LYSMD2, MARCHF10, HSPB3, ADM2, CD36, HLA-DOB, ELOVL3, LMNTD2, OAS2, SMAD5, ZCCHC2, TSKU, FMNL2, SAMD9L, SLC1A3, EIF2AK2, FGFR3, CETP, ERMAP, TAP1, ANK1, TMEM268, AJM1, RNF31, MYOCD, BMPER, LIPH, DENND1B, RIGI, SH3D19, GTPBP2, ANKRD45, SEPTIN4, LRRC7, TMEM254, PLSCR1, SAMD11, AKR1C1, DUSP22, RFLNA, DPY19L2, RUMY3, NT5E, CHCHD10, RDX, TRIM21, RSAD2, CD68, HDX, DUSP10, PSME2, BCL2L13, TMEM74, TMEM35B, SLC1A1, GBP1, HMMR, IFIH1, DNAJC27, TSPYL1, H2AC17, DTNA, SEMA6B, ADAM17, OGFRL1, ADAMTS16, RSPRY1, TDRD7, RBCK1, IFI6, SC5D, ETFDH, SRMS, ARG2, FZD4, CRLS1, ANGPTL1, MAB21L2, VAMP5, TEX261, APOBEC3D, RHPN1, NABP1, MAP3K3, MAPK8IP2, MAMDC2, CSF1, GTPBP1, TMEM45A, APOL3, ME2, ZBED6, RAB3IP, GRIP2, ASNS, ABCC9, TSEN2, KCNG1, FERMT2, ATP5PB, B3GALNT1, MX1, RHBDL1, TYMP, NCAPD3, DIO2, HES4, CREBRF, EGF, GDPD5, MX2, SAMHD1, IRF1, RNF122, EDN1, BEST3, CLMP, TRIM26, GPR137C, LYPLA1, TRIML2, ANXA10, DLAT, ARB2A, SP100, PURB, LPAR3, GPD1L, SLC6A9, PML, DLL1, PLCL1, PLS1, PCGF5, TRIM38, THBS2, HLA-F, NICOL1, TNFAIP6, MYD88, FLT3LG, ATP1B1, TMEM170A, C1R, LYRM2, CASP1, IL1RAP, MSANTD3, APBB1IP, FBXL13, SLC6A6, SOAT2, SERPINB2, BST2, PSMB9, TUBA8, BTN3A1, TRIM5, TNFSF4, IFIT5, IFI44L, STARD8, EVI2B, AOX1, ACSM5, TMEM62, PCDH18, KLHDC7B, LRRC2, PPP2R1B, PANX2, PATL2, SH3TC1, EIF4G2, HERC6, HLA-C, CHMP4C, NTNG2, MAPRE1, TENT5A, LRRC58, PHKB, GLS, F2RL2, TLL1, MRS2, SLC10A3, SERPINB7, TBX15, STX11, ETV7, RBM43, IL17RD, PMP22, KLHL4, ICAM1, DOK7, TMEM209, DTWD2, CTXN1, LMBRD1, FAM110B, GBP3, CCDC8, IFI27, CDK8, ANAPC13, SYPL2, CCDC43, CRHBP, C2CD2, VLDLR, CELSR1, OAS3, ISG20, ARMCX1, TNFRSF10D, METTL21A, IRF9, APLN, IL4I1, STAT1, PDZD2, CLDN23, MED20, SHROOM3, NLRP10, DDX60L, NKAIN1, VASH2, CNP, PDGFRL, CCDC3, MAPK8IP1, HAAO, GHR, PGF, SMTNL1, CMPK2, IFNL1, LOC400499, ZNF107, LANCL1, GLIS3, MPP4, GYG2, UBE2L6, FOLR3, SP140L, GK5, ATP6V1E2, UBE2S, KLHL11, SLC15A3, MAPK15, DDAH1, IFI16, STAT2, EFR3A, APOBEC3G, ACO1, CPEB3, MAN1C1, PGGHG, ADAR, CD274, CFHR1, GCA, PGAM1, ALDH1L2, LPXN, VEPH1, THEMIS2, FAM180A, VWA1, TLR6, NAPA, SLC22A17, POLR2C, IFI30, MCMDC2, HR, TRIM6, SLC16A12, ZNF770, BTC, ADAMTS15, ASPH, MMP15, FCRLA, NDUFAF8, SHFL, GK, GTF2IRD2B, SCUBE3, GPR180, NCSTN, FRMPD3, TMEM181, CCDC190, PWWP2B, MEF2A, IFIT3, RP2, IL6, ZNFX1, MLKL, RAB21, NMU, CACNA1I, CCDC74B, TRIM22, TMPPE, ATP10A, SPP1, FBXO39, C4orf33, RGS20, C1QBP, PSORS1C2, NLRC5, FNDC11, LNPEP, C2orf15, MASTL, DDI2, AVL9, BTN3A3, RORA, MAL2, NUDCD1, ARHGAP27, DNLZ, SERPING1, CCDC102A, EMILIN1, EBPL, FAM24B, CXCL11, SAMD9, FILIP1, DGKI, BIRC3, XAF1, IFITM2, GABPA, CMTR1, TMEM140, CAMK2D, SLC25A30, REC8, PARP9, IL17RE, PRDM11, PTGIR, RICTOR, GAS2L3, FAM171A2, TCP11L1, HINT3, IKBKE, IL1B, RGS4, PRELP, CDCP1, GSTA4, SLC38A3, HCAR2, SIM2, MSX1, DHRS3, TMEM221, DEXI, PACC1, NEURL3, NLGN3, PGAM4, HMG20A, GPR87, CREG1, RASGRP3, TLR4, TRAF6, MOB1B, IFI35, ZNF738, ERO1A, SYT16, ZNF253, PCK2, PTPN1, ABCA1, ANOS1, EEIG2, CDH18, H3C10, SYT1, PLAAT2, PARP10, HERC5, SIX1, CGN, ADGRL4, TMEM160, B2M, ST13, GOLPH3L, OGFR, RNF213, SOX9, GRAMD4, TIMM17B, INSYN2B, SPSB1, PIK3AP1, ANGPTL4, PPM1K, SCN3A, LIX1L, PNPT1, RFX8, MYOT, GBP4, TMEM267, ADAP1, IL31RA, CIMAP1B, RARB, IFIT2, TMEM37, SMPDL3B, TGM2, AZIN2, IFIT1, ABCA10, ASPNAT, HTR1D, DDX60, DUSP19, LGALS9, FAABTP, SOCS1, TNFRSF10B, TEKT2, GMPR, S1PR2, PLK2, BZW1, ZNF808, ALK, DDO, POLR3G, CCND1, PARP14, MDK, BCAT2, TRIM2, LCP1, HELZ2, KRT80, STC2, ZC3HAV1, IFITM1, ABL2, OAS1, ANKRD30B, SEMA3E, TSPAN14, IL22RA1, GRINA, RTN4RL1, BATF2, HAPLN3, MOB3C, ANKFY1

Column: NIHMS1928228-supplement-2.xlsx-DEG_MEF2AKD_Fig1-Gene_ID
Caption: in MEF2A-targeted cells compared with cells transfected with non-targeting control (NC) dsiRNA (Figure 1D; **Data S1**)
Genes (686): RNF114, RBMX, CD47, MYH7B, SH3D19, IFITM2, EPHA4, PARP4, TIMM21, RND3, IRF7, RGS20, BTN3A1, NHERF2, BCL2L13, HIVEP1, ZBTB42, KIAA0513, LYSMD2, PRKCD, HK2, SLC7A2, SHFL, LY6E, CASTOR2, STAT1, IFI35, METTL9, NT5DC2, GK5, TNFRSF10D, GBP1, IL18BP, KATNAL1, RIGI, KATNAL2, BAK1, NLRC5, NT5C3A, PRC1, SCO2, SLC35D1, EPSTI1, ZBP1, SLFN12, CXCL10, DENND1A, VCAM1, PSRC1, ANKIB1, CACNA1I, IL12A, TCF4, LGALS9, RNF213, NACC2, JAG1, TRIM21, ATP8A1, GPR180, ADGRA3, RAB3B, OAS2, HERC6, ACO1, PDCD1LG2, ERAP1, ODC1, IFIT5, SP140L, TRIL, B4GALT5, CCNB2, CDKN3, LAMP3, BTN3A3, PCOLCE2, TRIM14, CLN8, RBCK1, KHK, MLKL, IFNB1, PIMREG, SLC6A9, RACGAP1, ADAR, MYO5A, SLC35G1, SPAST, SLC16A4, RPS6KC1, FNDC3A, TNFRSF9, PNPT1, EDN1, CASP10, STK10, TEC, PRKCA, CDC42EP3, USP13, BTBD7, SLC4A8, BTN2A1, CXCL16, BATF2, KCTD7, GANC, WDR12, ACBD7, RAB20, ANKRD45, MAP7D3, TSPAN12, MTURN, DLL1, SGK1, CCNF, PPM1K, ZC3HAV1, PDZD2, MATCAP2, PARP8, REC8, MTCL3, H2AZ2, ZNFX1, GMPR, TAP2, VSIG10L, PRUNE1, LGALS3BP, KLHL42, ZFP36L2, IL4I1, TFDP2, GRIP2, IL22RA1, APOBEC3F, ZNF107, GET1, ZBTB8A, TBX15, KIAA1755, CNP, IRF2, PSME2, MOB3C, BUB1B, TNFSF13B, HLA-C, PATL2, DNAJB5, TRIM38, DSP, TIPE1, TSKU, NT5E, PIK3AP1, TBX20, GJD3, CSF1, IFI27, ISG15, SCARB2, ZYG11B, PKNOX1, ZNF618, CTSS, CDCA3, BAZ2A, JADE2, MEF2A, TMEM63A, PLAAT2, HOXB4, SAMD9L, GPATCH11, CH25H, TMEM106A, MSX1, SLFN5, PROCR, MAN1A2, KCTD10, PARP14, GRINA, USP28, TMEM200B, PRKAR2A, SRSF8, FMR1, DNPEP, IMMP1L, CD38, BST2, FST, ADAP1, SNX30, CXCL9, PDLIM1, SLC1A3, FGF2, IFIT3, RICTOR, C8orf88, ZFHX3, VAMP5, OGFR, ASPHD2, ITGAE, TRIM22, RFX5, FBXO6, CCL5, PHYH, CHMP5, USF1, PAX5, SPATA13, PLEKHN1, AGAP1, ATXN7, TTC39B, MRPL30, CMPK2, AMER1, SAMD9, SERTAD2, PI4K2B, STAT6, MVP, IDO1, CFLAR, EXOC3L1, B2M, SOCS1, APOLD1, BBC3, GPAM, CEP20, RBMS2, STING1, SLC25A15, RAD9A, IL15, STAT2, FZD5, HIRA, PLAUR, PDSS1, BAZ1A, TGIF2, NAPB, CALHM5, RTP4, HDAC9, LIPA, GBP5, SORT1, RAB24, KIAA0232, CYP20A1, LRP12, THEMIS2, DENND5A, ASB1, SACK1D, CFAP210, KLHL27, UBE2D4, CIMAP1B, APOL3, KRT80, C17orf67, MAP2, CCN2, BATF3, TRIM69, HOXD4, FAM168B, HENMT1, PHKB, MAP3K14, CXCL11, TACC1, ETV7, CDK18, TLE4, PFKFB4, PHF20, APPL2, EHD4, PLEKHM3, IFI44L, IRF1, PTPN20, TRIM56, HSPA5, MCL1, TRIM26, IL6, SPTLC2, MAB21L2, HELZ2, ITGA2, ELF1, RHBDF2, HACL1, PRICKLE2, WHAMM, GCLM, KNSTRN, BTN3A2, ZFP36L1, SIX1, PARD3, VKORC1L1, KIAA1217, DDHD1, RSAD2, C1S, NFKBIZ, RBM43, GPBP1, TAP1, MYZAP, DNAJA1, TBC1D14, CCND1, GBP4, DOCK5, C3AR1, HSH2D, PTPN14, CD274, VAPB, PARP9, MEGF9, CXXC5, IFITM3, TLR3, PDZD8, BRI3BP, TNFRSF14, CASP4, LGMN, BLZF1, PSORS1C1, TNFSF10, ADPRS, SLC25A28, KLHDC7B, ZCCHC14, PIK3IP1, SLC2A5, N4BP1, IFIT1, DGLUCY, SECTM1, SETD7, LAP3, ITPRIP, FAM216A, MFSD12, MTSS1, SPATS2L, TENT5A, TIFA, TMEM107, RIPK1, TGM2, TMEM171, TFRC, PTGER2, ZNF214, CTNNBL1, SLC12A6, ENPP4, ISG20, CHSY1, UBE2L6, KLF4, E2F8, TRIM31, IFNL1, GABRE, PANX1, OAS3, USP18, ZMYND15, BCL6, BLTP3A, HAUS2, TTLL6, BCL2L14, UBE4B, ZNF710, TMX4, SHOX2, SOX9, TRIM24, TRIM25, ENDOD1, WARS1, PARP12, TRANK1, ABCD1, C1R, TRIM45, RUBCN, TTC38, NFYA, SLC15A3, CDK17, PABPC4, HAPSTR1, GBP2, MAP3K20, DCP1A, TREX1, CALCOCO2, PHF11, GBP3, MTMR11, IL15RA, AUTS2, LGALS8, RNF19B, CYTH1, KCNT2, EIF4EBP2, GARIN1A, NUDCD1, DBF4B, CLMP, IL17RD, CIITA, OAS1, ITPRIPL2, PLEKHA4, PLEKHF1, GATA3, ARHGEF39, MX2, APOL1, APBB2, NUPR1, NPR3, BIRC3, HLA-F, PLA2G12A, CLDN23, NR2F1, AOX1, PLCB4, SP100, HERC5, IFITM1, TLR4, HLA-B, DUSP3, CDKL1, DUSP5, ATP10A, B3GALNT1, ANGPTL1, MT2A, SEMA4D, SERPINE1, ARMCX1, NXPE3, SERPING1, KLF6, ATP1B1, SIPA1L2, LIMA1, STC2, TPX2, SLC2A12, CDCA8, MASTL, JAK2, ALK, IL7, SAMHD1, NOD1, TRAK2, UNC93B1, CAVIN2, HSPA4L, PARP10, HCAR2, ANXA10, DOK3, NOCT, ETV6, PSME1, LMO2, AURKA, TNS1, FILIP1, SLC35D4, PML, IRS1, ZCCHC2, PMAIP1, CASP7, DYNLT1, HES4, USP42, NMI, GK, FAM81A, PRKD2, ZMYND8, RNF31, NFE2L3, CPEB3, CMTR1, COLEC10, MYCBP2, OTUD4, FBXL4, PLAAT4, GPCPD1, FHL3, LNPEP, CD68, IFIT2, TMT1A, TAPBP, RRBP1, CPEB2, RNF149, DDX60, MPHOSPH6, TMEM168, HSPA12A, MSANTD3, PTPN11, CREBL2, ARHGAP27, RFLNB, AFF1, MX1, CARD16, ZHX3, CCDC15, IL12RB1, CHRNA1, CCL2, CMTM4, TMEM229B, OASL, APOBEC3G, DDX60L, GOLM1, CFH, TRAFD1, FZD4, TMEM62, IFI16, TACC2, ABHD2, PTGIR, S1PR3, CERK, CASP1, CEACAM1, CCL7, PTN, C17orf58, PXMP4, NAPA, GTPBP1, NUB1, PTPRK, PCGF5, VEGFC, IFI44, CPED1, SPRING1, MYD88, SQOR, ATXN7L1, PTGS2, TSPYL4, PLSCR1, SPSB1, NBEA, AGRN, TRIM5, YEATS2, TRAPPC3L, STRBP, FGF1, RASGRP3, RUFY4, SEMA3F, ATF3, TYMP, LAG3, C21orf91, SEMA3A, STARD5, PHACTR1, GTPBP2, ERAP2, PATL1, OPTN, PLEKHG4B, XAF1, ANKFY1, GPR158, TNC, GSDMD, HDGFL3, RCAN3, IFI30, STX17, EPHB2, MICB, ARB2A, CTRL, MEIOC, IFI6, MOV10, DTX3L, DDIT3, DHX58, EDARADD, IRF9, SLC18B1, SSTR2, RIPOR2, CXorf38, KIAA2012, GSK3B, PIK3R3, CFB, SHISA5, HLA-E, FBXO32, NCOA7, HTR1D, TXNIP, TDRD7, SP110, PSMB9, NLRP3, TMEM140, BZW1, UNC119B, IFIH1, APOL2, DENND3, HJURP, SLC8A1, NEDD9, NCAPD3, GCH1, CEP78, LRRN3, PRR11, LAPTM5, TAF8, HIPK1, PDE4B, APOL6, IKBKE, LRRTM2, UBA7, PSMB10, PHACTR4, RGMB, NAMPT, TNFAIP3, APOBEC3D, PSMB8, BPNT1, PDGFRL, EIF2AK2, TLK2, ZFYVE26
